Source: Rummagene, which extracts columns of genes from supplementary tables. Genes are given as human symbols even where the study used another organism, and not in the table's order.

Genes (705): RUNDC3B, ARL6, LMBRD1, KCNH5, ANO5, TIMM10, MRPL46, TBK1, ZNHIT6, TLN2, TXLNB, WDR1, CBR4, EPS15L1, PSMA1, EIF4E3, CDC123, EML4, RPF1, MAP4K4, MYLK4, SMC4, COPS4, THSD7A, ARHGAP10, CDS1, AP1M1, CDKAL1, SNX4, FNDC7, ACE2, MNS1, ARL8A, LGR6, MANSC4, CRHR2, LINGO1, NPTX1, SRPK2, POPDC1, NCOR2, LRPPRC, CCDC80, MTHFD2L, KPNA4, CACNA1H, RHOH, GABRR1, ITGB1, HENMT1, ANO3, CENPQ, SRI, PALLD, RBM17, CLCN3, PDLIM7, CACNG4, SH3TC1, PLAGL2, SMG7, ARHGAP11A, PPP2R5E, NR1H4, DPYD, RBMS1, GAS2, MAST2, SGMS2, NGB, RIC3, FGG, ERC1, RNF43, S100B, CA10, TNFRSF13B, NMD3, LIPI, PDPK1, CHCHD1, NCF1, DNAH7, ADGRA1, NCF2, KYNU, KLF2, GSTA3, GLMN, NDUFA10, CEP20, SYT13, MAP3K13, INTS1, DIO2, TMEM41A, INTS6, HMGA2, COL12A1, ASB2, MTA1, SPR, RHOU, PDIA5, RASGRP1, TBXAS1, FHL5, GXYLT2, MAP7, HAUS8, TTLL7, CTBS, AP1S3, FANCF, SSX2IP, CALHM4, MBTD1, ARHGAP5, GAS2L3, FMR1, ZSWIM8, NLGN4X, MRC2, ASIC5, NSUN7, LRTM2, CUEDC2, IMP4, FGB, CHRNA9, CDKL5, SLC6A12, NOVA1, PAPSS1, PCNX2, EPC1, DEFB1, ATG3, SYCP3, SH3RF1, GAS6, PRKACB, COPB1, ROR1, BLZF1, NFKB2, RASAL2, LYRM2, CDH8, RGS17, NAV3, ASB12, POFUT2, DBF4, RCHY1, RO60, SLITRK2, CHPT1, PGK1, TRAPPC3L, RGL1, HAUS2, LMO4, DUSP29, SLAIN2, MFAP3, ASAP2, CPAMD8, VPS50, CTNNBL1, SLC22A23, KCTD5, RPRD1B, CCDC92, DARS2, EPHA6, BTRC, FBXO40, SMG1, LIN54, CGAS, UTP18, DDAH1, GPR146, SLC19A2, NR3C2, PXDC1, BMX, TSLIG3B, CCN1, LRP2, DIS3, CRYBG3, SEPHS1, DIAPH3, LRRC55, SLC16A7, PROK2, NSD1, EXOC6B, ESR1, EPHB1, USP32, NHS, MYBPC1, TMEM144, GRID2, CRNKL1, GTPBP10, DPCD, MMUT, HMGN3, GHRHR, SPTSSB, GNG5, FAM114A2, SHQ1, RBM46, IPO9, NEK1, YPEL4, TSEN15, ADCYAP1R1, ACE, PRPF38B, PCDH10, OLFM3, SLC26A11, RUNX1, TMTC2, ZCCHC2, AFF2, TAAR1, CADM1, AMOTL1, STAT1, STEAP4, DAP, SCYL2, METTL2A, SNAP23, LRATD1, DCAF7, LYAR, PAX2, TTLL5, DDX10, TMEM131L, KLHL12, MDN1, ELOVL4, IFITM5, KDM5A, PELI1, VSTM2L, RRAS2, TMEM14A, HPCAL1, CCDC61, TFPI, GPER1, WIPI2, LSS, NCKAP5, TBX4, GABRR2, ASCC3, BDNF, ZNF518B, TSPAN19, KLHL32, WNT9A, FHL2, RAB8A, CYB561, COL6A1, ABCG8, RBM24, PRELID1, BEND7, DMD, CALHM6, SCML2, ANKRD6, DGKK, SERPINB10, TMEM184C, SLC2A12, CLC, IFITM3, PRPF40A, OLFML2B, TNFAIP2, NUMB, APLNR, OPTN, SPRED1, LGALS4, CDC50A, GNAZ, IGSF5, KAT6B, ABCG1, BMP5, CCDC34, TRIM59, ELF3, ARHGEF26, PIBF1, SNAPC1, SEL1L, RADIL, CTNND2, KIF3B, SLC6A5, SERPING1, PLRG1, RASSF3, EXOC4, LIN28B, CSTB, CLCN4, SPNS2, TMEM63C, RNF113A, MARCHF1, NPC1, MFAP3L, SLC26A3, RALB, SLC29A4, COQ7, ECI2, UAP1, CCDC170, VPS54, KCNJ5, FOXK1, AIMP1, DUSP6, COQ3, GABRA3, RMI2, MCOLN2, SLC25A13, CDAN1, TRIM2, FGF20, RIOK3, GABRA5, ZBTB2, PHLPP1, WNT5B, ZC3H11A, FSCN1, GPR34, PSMG3, APPBP2, KPNA5, TRDN, PDCD10, ERP44, NT5DC1, NRXN3, SERPINE2, SDAD1, JCHAIN, RPS12, NELL1, COX7A2, ZEB1, ME1, SLC4A3, PRP4K, UCHL5, B4GALNT4, DST, SERPINB1, FAXC, TSPAN1, CIB3, KIF14, DSE, PRMT9, MYO10, EDNRA, DDOST, MMD2, KALRN, ODF2L, TTI1, MIX23, WDFY2, FBXL15, ZC3HAV1, VGLL3, FOXP1, NPY, KCNJ16, LRRC1, CACHD1, RAB30, DARS1, GALNT10, TRAT1, RNGTT, TAAR2, EPHA4, FRYL, RCAN1, SEC22A, NAAA, ITPRID2, GALNT2, MYO9B, FUT4, METTL15, PREP, HBZ, ARHGAP15, CACNG1, LIN7B, ITGB2, KLHL31, CDH12, ODAD2, PHIP, CRIP2, CHRM3, ACSL4, PLCB1, CEP128, WRNIP1, DDIAS, NME7, RABIF, XYLT1, PREPL, TM9SF4, ASTN1, CNTNAP5, ZNF281, CDK11B, FMNL2, MTMR8, PDZRN3, KCNJ1, AKR1C1, ANKRD29, TSR3, KMO, JAG2, ZBBX, KCNJ2, MZT1, AMER1, SSRP1, RIMS1, EPB41L5, KPNA1, TTBK2, SATB1, NXT2, NUBPL, ENDOV, ERI3, POMGNT1, IYD, RBM47, DCPH1, DDX24, SUPT4H1, HPGDS, BMPR1B, APP, POFUT1, GNPTG, DACH2, TRAPPC2L, TCF21, FLI1, FAAH2, ZFAND2A, MAFK, RIC8A, TBCK, RWDD1, VPS8, TPM4, THADA, CAMK2G, STEAP2, FBXL4, DKK2, IRAK1BP1, BRPF3, GLRA3, ESRRG, F13A1, ADARB2, UHMK1, DOK3, PTPN4, PCNT, BRINP2, DET1, PGBD5, MKX, EREG, ATP7A, BCR, APBB1IP, MYH11, CDC73, HJURP, WWC2, CSTA, INVS, KCNH6, TGM2, PNRC1, ASXL1, RUFY3, NAV2, UCK2, ARHGAP12, CCDC181, SLC5A12, PRMT3, ADGRL3, RRM2, ATXN10, MAP3K3, FTCD, URB2, MTO1, RMND1, MICU3, SERPINB6, SYT16, DCTD, NCAM2, ZUP1, KHDRBS2, ETV6, FBXL18, SVIP, UNC5C, FAM162A, SNAP91, PODXL, NSG1, PCBP3, MCM3AP, CYTH3, KMT2E, ASRGL1, SIN3B, LRRC57, PATJ, NUDT4, LRAT, GPHB5, BORCS6, LIMD2, CLTRN, GLI2, BBOX1, TUB, RAB28, POFUT4, TAB3, GPR83, TTK, TBPL1, LGALS1, TAAR5, VPS13C, NPRL3, CDH6, SERPINB2, TBC1D32, RSPH14, DNASE2, OGFRL1, FGA, ABCG5, BORA, AADAT, CACNA2D3, SOX8, SFRP2, PLEKHG1, PM20D2, ANKRD49, TMC7, SMAP1, ABCC1, SLC25A40, RCC1L, LPAR3, TLK2, SGSH, UBE2I, SLC17A5, FAM135A, PLA2G4A, LCA5, DLD, SAMD13, RPAP2, CD109, CEP63, RGS6, RHOJ, ZDHHC2, VNN1, CFAP69, RASA2, PPP1R1C, EPGN, MAGT1, GSTZ1, ME3, PDGFC, LAMA5, SDK1, ADCY2, CFAP47, RNPEP, SPRY1, CCNB3, ADAM22, SGK1, SLX9, GUCY1B1, RAB24, FGF14, MRE11, SPRTN, SYNE1, SLC26A4, SLC35E2B, GPR39, GTF2IRD1, GJA3, CITED2, SLC3A1, JADE1, PABPN1L, CXCR4, BCAS3, KIF5B, RBM7, TMEM184A, CCDC83, ACTB, MMS22L, NF2, ADGRG6, TUBB2B, TRMT11, XPOT, CACNA2D1, RASSF6, MKLN1, LAMA4, TMEM128, WDFY1, PRIM2, KLHL42, PRKAR1A, CDC5L, SLC35A5, COP1, EIF5, MRPS11, CLP1, ARPC5, TGFBR3, STT3B, CLIC6, PDS5A, GPR37L1, ITGB3, CHM, PGGHG, CCDC40, ADARB1, MND1, PPP4R2, INPP4B, SLC35F5, KIF18A, SEC16B, COL24A1, STRADA, SLC6A13, ACTR3, TSC22D3, HCCS, SLC9A9, ZBTB49, TBC1D8B, RAB36
Column: 41598_2019_45661_MOESM12_ESM.xlsx-signature_selection_analysis-Unnamed_3
Caption: that several candidate genes were associated with the hypoxia condition. Several candidate genes including MRE**11**  Dataset 11

Genes (26): MICU3, PRIM2, PRKDC, COBLL1, DCLRE1A, TATDN1, DDIAS, HCCS, SERPINB10, BMX, TIMM10, PSMD13, LRP6, PSMG3, MRE11, ME3, MRPL46, DLD, PRELID1, MRPS11, MTO1, DNASE2, POLQ, CXCR4, UQCRC1, DARS2
Column: 41598_2019_Article_45661.nxml--Categories
Caption: that adaptive variants in differential variant analysis are due to the adaptation process. Table **13**  The comparison results of signature selection and differential variant analysisDNA repairPRIM2MRE11ADNASE2DDIASDCLRE1ATATDN1COBLL1POLQPRKDCImmune responseBMXCXCR4Organ developmentLRP6Mitochondrion function (cell respiration)MTO1ME3DARS2PRELID1TIMM10MRPS11MRPL46MELANOMADLDMICU3HCCSUQCRC1Epigenetic regulationSERPINB10Protein hemostasisPSMD13PSMG3

Paper: PMC6592930
